Paper: PMC10844430
Source: Rummagene, which extracts columns of genes from supplementary tables. Genes are given as human symbols even where the study used another organism, and not in the table's order.

Column: DataSheet1.docx-0-Gene
Genes (14): AJUBA, AREG, ATF4, BMP4, CDKN2C, DDIT3, FGFR2, ID1, ID2, OTX1, PITX2, PLK1, TNFAIP3, TRIB3
